Paper: PMC12513425
Source: Rummagene, which extracts columns of genes from supplementary tables. Genes are given as human symbols even where the study used another organism, and not in the table's order.

Column: sciadv.ads2905_sm.pdf-6-Gene
Genes (39): ACP3, ADRA2A, AMBP, ASAH1, ATP13A4, BAAT, CALCRL, CD93, CES1, CHI3L1, CIITA, CSF3, CTSD, CTSK, CXCL9, EMP1, F2RL3, FGF2, IL13RA2, LAMA4, LAMC2, LYZ, MMP1, MMP11, NES, NRP2, PI15, PIGR, PNP, PPARGC1A, PROM1, RHCG, SLC17A4, SMIM24, SOCS3, TEK, THBD, TRIM50, UGT1A1

Column: sciadv.ads2905_sm.pdf-6-Gene_1
Genes (40): ACP3, ADRA2A, AMBP, ASAH1, ATP13A4, BAAT, CALCRL, CD93, CES1, CHI3L1, CIITA, CSF3, CTSD, CTSK, CXCL9, EMP1, F2RL3, FGF2, IL13RA2, LAMA4, LAMC2, LYZ, MMP1, MMP11, MYH16, NES, NRP2, PI15, PIGR, PNP, PPARGC1A, PROM1, RHCG, SLC17A4, SMIM24, SOCS3, TEK, THBD, TRIM50, UGT1A1
